Source: Rummagene, which extracts columns of genes from supplementary tables. Genes are given as human symbols even where the study used another organism, and not in the table's order.

Genes (59): ADAR ATP6V0B B2M BAG1 BAK1 BBC3 BST2 BTG1 C1S CASP8 CEBPD COL16A1 CYCS EIF2B1 ELK4 EPS15 FAS FOSL1 HADH HADHB ICAM1 IFI30 IFI35 IFIT2 IFIT3 IFITM1 IL15RA IRF1 ISG15 MAP3K10 NMI PARP1 PHLDA1 PLOD2 PLSCR1 PMAIP1 PML PPP3CA PPP5C PSMB10 PSMB8 PSMB9 PSME1 RBBP4 RHOC SDCBP SF3A1 SP110 SRP9 SSBP1 STAT1 TAP1 TEAD4 TRIM21 TRIM26 VAT1 VEGFC XRCC6 ZFP36L2
Column: NIHMS793134-supplement-supp_table5.xlsx-Mice_IFNg_Signature-Unnamed_1

Genes (144): ACSL5 AIFM2 AKAP12 ALDH1A1 AOX1 ARPC1B B2M B3GALT5 BAG3 BBC3 BLVRB BST2 C2 CALHM6 CASP1 CAST CD302 CD74 CD83 CDHR1 CFB CIITA CMPK2 CMTM3 CSF1 CTSC CTSZ CUL1 CXCL10 DUSP26 ECE2 EIF2AK2 EPSTI1 ERAP1 EXOC3L4 EXOC7 FGL2 FN3K GADD45A GBP2 GBP4 GRM1 HEMGN HERC6 HMOX1 HSD17B11 HSPB8 HTATIP2 IFI27 IFI35 IFI44 IFIT2 IFIT3 IFITM3 IL10RB IL13RA1 IL18BP IL34 IRF2 IRF7 IRF8 IRF9 ISG15 ISG20 ITPR2 LAP3 LGALS3BP LGALS9 LY6E MGLL MGST1 MNDA MOCOS MX2 MYD88 NECAB3 NMI NQO1 PARP10 PARP14 PARP9 PCK2 PIK3IP1 PIR PLA2G4A PLAAT1 PLAAT3 PLAC8 PLEKHD1 PLIN2 PLTP PNP PPFIBP2 PROS1 PRPH PRR5L PRUNE2 PSMB10 PSME1 PSME2 PYCARD RAB13 RARRES2 RBM43 RCN1 RIGI RRAS RSAD2 RTP4 S100A11 SAMD9L SCARF1 SCD SCT SEMA4A SLC17A1 SLC7A11 SP110 SPSB2 SRXN1 STAT2 STAT3 SYDE1 TCIRG1 TCP11L2 TGFBI TGM2 TIFA TMEM140 TNFAIP2 TNFRSF12A TNFRSF1A TOR3A TSPO UACA UBA7 UBE2L6 USP18 VAMP5 VAMP8 VCAM1 VDR WARS1 ZBP1
Column: NIHMS793134-supplement-supp_table5.xlsx-Rat_IFNg_Signature-Unnamed_1

Paper: PMC4961620
